Gene lists read by software from the paper's tables and supplementary files (Rummagene). Names were converted to human gene symbols, whatever the organism studied; row order is not kept.

Genes (23): C1orf115 FBLN1 TMIGD2 APBB1IP BHLHE22 PRDM6 RORC PDK4 BMP5 CNIH3 MAN1C1 SLC35G2 NUPR1 SHD KCNK17 PLAGL1 SIDT1 DDX43 SELL ACAA2 FGF7 PTPRM WNT11
Column: v1.xml-Table_1-Gene_Symbol

Paper: PMC4510033
